Paper: PMC12063708 (part 1 of 2)
Gene lists read by software from the paper's tables and supplementary files (Rummagene). Names were converted to human gene symbols, whatever the organism studied; row order is not kept.

Column: tvst-14-5-8.nxml-Table_1-Unnamed_0
Genes (14): C3, CD46, CFB, COL10A1, CSK, LBP, LTA, MCEMP1, PTPN9, RPS10, SDF2, TNFSF14, VTN, WARS1

Column: tvst-14-5-8.nxml-Table_2-Unnamed_0
Genes (10): ABO, C3, CD300LG, CSF2, DPEP2, IL20RB, LBP, MSLN, VTCN1, WARS1

Column: tvst-14-5-8_s003.xlsx-Supplementary_table_1-Supplementary_table_1_Summary-data-based_mendelian_randomization_SMR_analysis_results_for_circulating_proteins_deCODE_-AMD; tvst-14-5-8_s003.xlsx-Supplementary_table_5-Supplementary_table_5_Summary-data-based_mendelian_randomization_SMR_analysis_results_for_circulating_proteins_deCODE_-dryAMD; tvst-14-5-8_s003.xlsx-Supplementary_table_7-Supplementary_table_7_Summary-data-based_mendelian_randomization_SMR_analysis_results_for_circulating_proteins_deCODE_-wetAMD
Genes (1775): A1BG, A4GALT, A4GNT, AASDHPPT, ABHD10, ABLIM3, ACAA1, ACADM, ACADSB, ACADVL, ACAN, ACAP2, ACAT1, ACAT2, ACBD6, ACBD7, ACE, ACOT13, ACP1, ACP5, ACP6, ACSF2, ACVRL1, ACY1, ACYP2, ADA2, ADAM22, ADAM23, ADAM9, ADAMTS13, ADAMTS5, ADAMTSL1, ADAMTSL2, ADGRE2, ADGRE5, ADGRF5, ADGRG1, ADH1A, ADH1B, ADH1C, ADH4, ADH5, ADH6, ADH7, ADI1, ADIPOQ, ADK, ADM2, ADPRS, ADSS1, AFM, AGER, AGFG1, AGRN, AGRP, AGT, AHSG, AIF1, AIF1L, AK1, AKR1A1, AKR1B1, AKR1C3, AKR1C4, AKR1D1, AKR7A2, AKR7A3, ALAD, ALB, ALCAM, ALDH1A1, ALDH2, ALDH3A1, ALDH3B1, ALDH6A1, ALDOB, ALDOC, ALKBH3, ALOX15B, ALPG, AMBP, AMIGO2, AMY1A, AMY2A, AMY2B, ANG, ANGPT1, ANGPT2, ANGPTL1, ANGPTL3, ANGPTL4, ANKRD27, ANTXR1, ANTXR2, ANXA1, ANXA11, ANXA2, ANXA4, ANXA5, ANXA7, AOC1, AOC2, AP1G2, AP2A2, AP4M1, APCS, APLP2, APMAP, APOA1, APOA4, APOA5, APOB, APOBEC3G, APOC1, APOC2, APOC3, APOE, APOF, APOH, APOL1, APOL3, APOM, APP, APRT, ARB2A, ARF4, ARFIP1, ARG1, ARHGAP25, ARHGAP45, ARHGEF25, ARL3, ARL4D, ARPC1B, ARRB1, ARSA, ARSB, ARSK, ART3, ART4, AS3MT, ASAH2, ASF1A, ASGR1, ASIP, ASL, ASPH, ASPN, ASRGL1, ATF6, ATF6B, ATOX1, ATP1B2, ATRN, ATXN3, AZGP1, B3GALT6, B3GAT3, B3GLCT, B3GNT2, B3GNT8, B4GALT1, B4GALT2, B4GALT6, B4GALT7, BCAM, BCAN, BCAT2, BCHE, BCL10, BDH2, BDNF, BET1L, BID, BIN1, BLVRB, BMP1, BMP7, BMPER, BOC, BOLA1, BOLA3, BPGM, BPHL, BPI, BPIFA2, BPIFB1, BPNT1, BPNT2, BRD2, BRSK2, BST1, BTC, BTD, BTN3A1, BTN3A3, BTNL8, BTNL9, C1QC, C1QL1, C1QTNF3, C1QTNF5, C1QTNF9, C1R, C1RL, C1S, C1orf198, C1orf56, C2, C3, C4BPA, C5, C6, C7, C8G, C9, CA1, CA10, CA11, CA12, CA13, CA3, CA6, CA8, CACNA2D3, CACYBP, CADM1, CALB2, CALCB, CALCOCO2, CAMK2D, CAMP, CAPG, CAPN2, CASP3, CASS4, CAT, CBL, CBLIF, CBLN1, CBLN4, CBR1, CBR3, CCDC126, CCDC134, CCDC50, CCDC80, CCL11, CCL14, CCL15, CCL16, CCL17, CCL18, CCL19, CCL21, CCL22, CCL23, CCL25, CCL27, CCL28, CCL3, CCL3L1, CCL5, CCL7, CCL8, CCM2, CCN3, CCN4, CCN5, CCNH, CCS, CCT5, CD109, CD14, CD160, CD177, CD200, CD200R1, CD209, CD244, CD248, CD274, CD300A, CD300C, CD33, CD36, CD4, CD46, CD48, CD55, CD58, CD59, CD5L, CD68, CD7, CD72, CD86, CD8A, CDCP1, CDH17, CDH5, CDHR5, CDKN1B, CDKN2D, CDNF, CDON, CDSN, CEACAM8, CEL, CELA2A, CEMIP2, CES1, CETN3, CFB, CFD, CFH, CFHR1, CFHR2, CFHR3, CFHR4, CFHR5, CFI, CFL2, CHAD, CHGA, CHGB, CHI3L1, CHI3L2, CHIT1, CHKB, CHL1, CHMP2B, CHMP3, CHRD, CHRDL2, CHST11, CHST12, CHST15, CHST4, CHST9, CILP2, CINP, CKMT1A, CKMT2, CLEC11A, CLEC12A, CLEC1B, CLEC3B, CLEC4C, CLEC4G, CLIC5, CLINT1, CLMP, CLN5, CLPS, CLSTN1, CLSTN2, CMBL, CMPK1, CNDP1, CNN1, CNP, CNPY3, CNRIP1, CNTFR, CNTN1, CNTN2, CNTN4, CNTN5, CNTNAP2, COCH, COL10A1, COL11A2, COL15A1, COL18A1, COL1A1, COL28A1, COL2A1, COL3A1, COL6A1, COL6A2, COL6A3, COL9A1, COLEC10, COLEC11, COLEC12, COLGALT1, COMP, COMT, COPS7B, CP, CPA4, CPB1, CPB2, CPLX1, CPLX2, CPM, CPN2, CPNE1, CPOX, CPQ, CPXM1, CPZ, CR1, CR2, CRABP2, CRADD, CRAT, CREB3L4, CREG1, CRELD1, CRH, CRHBP, CRIPTO, CRISP2, CRISPLD2, CRLF1, CRNN, CROT, CRP, CRTAC1, CRTAM, CRYBB1, CRYGD, CRYZ, CSF1R, CSF2RB, CSGALNACT2, CSK, CSRP1, CST1, CST2, CST3, CST4, CST5, CST6, CST7, CTRB1, CTRB2, CTSB, CTSD, CTSE, CTSF, CTSH, CTSO, CTSS, CTSV, CTSZ, CX3CL1, CXCL1, CXCL10, CXCL11, CXCL12, CXCL16, CXCL5, CXCL6, CXCL8, CXCL9, CYB5A, CYB5D2, CYB5R2, CYRIB, CYTL1, DAPK2, DAPP1, DARS1, DARS2, DBI, DBNL, DCLK1, DCTD, DCTPP1, DCXR, DDOST, DDT, DDX19A, DDX19B, DECR1, DECR2, DEF6, DEFA5, DEFB1, DEFB104A, DEFB4A, DHX58, DKK1, DKK3, DKKL1, DLK1, DLK2, DLL1, DLL4, DMKN, DNAJA4, DNAJB1, DNAJB11, DNAJB12, DNAJB14, DNAJB4, DNAJB6, DNAJB9, DNAJC10, DNAJC17, DNAJC27, DNAJC30, DNER, DNPH1, DOC2B, DOK2, DPEP1, DPEP2, DPP7, DPT, DPY30, DSC2, DSCAM, DSG2, DTD1, DTD2, DTX3L, DTYMK, DUSP28, DUT, DYNLL2, EBI3, ECH1, ECHS1, ECI1, ECI2, ECM1, EDAR, EDIL3, EFEMP1, EFNA3, EFNA5, EFNB2, EGF, EGFLAM, EGFR, EGLN1, EHBP1, EIF1AD, EIF2B1, EIF4B, ELANE, ELMO1, EMILIN3, ENDOU, ENG, ENGASE, ENO2, ENO3, ENPEP, ENPP2, ENPP5, ENPP6, ENPP7, ENTPD1, ENTPD5, ENTPD6, EPB41, EPHA1, EPHA10, EPHA2, EPHA4, EPHA5, EPHB1, EPHB2, EPHB4, EPHB6, EPO, ERAP1, ERAP2, ERBB3, ERLEC1, ERO1B, ESAM, ESD, ESM1, ESS2, ETFA, EVA1C, EVL, F10, F11, F13B, F2, F5, F7, FABP1, FABP2, FABP4, FAH, FAHD1, FAIM, FAM151A, FAM171A1, FAM171B, FAM177A1, FAM20A, FAM20B, FAM234B, FAM3B, FAM3D, FAP, FAS, FASN, FBLN1, FBLN5, FBP1, FBP2, FCER2, FCGR2A, FCGR2B, FCGR3A, FCGR3B, FCMR, FCN1, FCN2, FCN3, FCRL1, FCRL3, FCRL4, FCRL6, FCRLB, FER, FETUB, FGF2, FGF23, FGFBP1, FGFBP3, FGFR1, FGFR3, FGG, FGL1, FGL2, FGR, FH, FHIT, FIS1, FJX1, FKBP1B, FKBP2, FKBP4, FKBP7, FLII, FLRT2, FLRT3, FLT1, FLT4, FMOD, FN1, FOLH1, FOLR2, FOLR3, FOXO3, FRZB, FSTL1, FSTL3, FSTL4, FSTL5, FTCD, FTL, FUT3, FUT5, FUT8, G3BP1, GAA, GABARAPL2, GALNT13, GALNT16, GALP, GAPDH, GAS1, GAS6, GATM, GBP1, GBP2, GC, GCA, GCKR, GCLM, GDF15, GDI2, GFER, GFRA1, GFRA2, GFRAL, GFUS, GGH, GGPS1, GHR, GIP, GKN2, GLB1, GLCE, GLIPR1, GLIPR2, GLO1, GLRX, GLRX2, GLRX3, GLTPD2, GLUL, GM2A, GMDS, GMPR, GMPR2, GNLY, GNMT, GNPDA1, GNPNAT1, GNPTG, GNRH2, GNS, GOLM1, GOLM2, GP1BA, GP5, GP6, GPC1, GPC5, GPC6, GPCPD1, GPD1, GPN1, GPNMB, GPT, GPX7, GRAMD1C, GRAP, GRAP2, GREM1, GREM2, GRHPR, GRN, GSN, GSR, GSS, GSTA1, GSTM1, GSTM3, GSTM4, GSTO1, GSTP1, GSTT2B, GSTZ1, GUCA2B, GUK1, GUSB, GXYLT1, GZMA, GZMB, GZMK, GZMM, H1-10, H6PD, HABP4, HADH, HAGH, HAPLN1, HAPLN4, HAVCR1, HAVCR2, HBEGF, HBQ1, HBZ, HDGF, HDGFL3, HDHD2, HDHD3, HEBP1, HEXB, HEXIM1, HEXIM2, HGD, HGF, HGFAC, HHIP, HIBCH, HINT1, HK2, HLA-DQA2, HLA-G, HMBS, HMG20B, HMGA1, HMGCS2, HMOX1, HNRNPAB, HOMER2, HP, HPCAL1, HPGDS, HPSE, HRG, HS3ST3B1, HS6ST1, HS6ST3, HSD17B14, HSF1, HSP90B1, HSPA13, HSPA1A, HSPA1B, HSPA1L, HSPB1, HSPG2, HTATIP2, HTN3, HTRA1, HYAL1, IBSP, ICAM1, ICAM4, ICAM5, ICOSLG, IDH1, IDI1, IDI2, IDO1, IDUA, IER3, IFI16, IFIT3, IFNAR1, IFNGR1, IFNL3, IFNLR1, IGDCC4, IGF1R, IGF2R, IGFALS, IGFBP1, IGFBP2, IGFBP3, IGFBP4, IGFBP5, IGFBP6, IGFBP7, IGFLR1, IGLL1, IGLON5, IGSF3, IGSF8, IHH, IL10RB, IL11RA, IL12B, IL12RB1, IL15RA, IL16, IL17B, IL17RA, IL17RD, IL18R1, IL18RAP, IL1R1, IL1R2, IL1RAP, IL1RN, IL20RA, IL22, IL22RA2, IL27RA, IL2RA, IL2RB, IL33R, IL36R, IL5RA, IL6R, IL6ST, IL7R, IL9, INHBA, INHBB, INHBC, INPP5B, INSL5, INSR, IRAG1, IRAK4, IRF2, IRF3, ISG15, ISLR2, ISOC1, ITGA2, ITIH1, ITIH2, ITIH3, ITIH4, ITIH5, ITLN1, ITPA, ITPKA, IVD, JAG1, JUND, KCNAB2, KDR, KIAA1549L, KIR2DL3, KIR2DL4, KIRREL2, KIT, KL, KLB, KLC1, KLK10, KLK11, KLK12, KLK13, KLK14, KLK3, KLK7, KLK8, KLKB1, KLRB1, KNG1, KPNA2, KPNA6, KREMEN1, KRT1, KRT20, KRT5, KYAT3, KYNU, LACRT, LAG3, LAMC2, LANCL1, LAP3, LARGE1, LAYN, LBP, LCN1, LCN2, LCP1, LCT, LDHA, LDHB, LDHC, LDLRAP1, LEAP2, LECT2, LEFTY2, LEPR, LGALS2, LGALS3, LGALS3BP, LGALS4, LGALS9, LGALSL, LGMN, LGR4, LGR5, LHB, LIFR, LILRA2, LILRA4, LILRA5, LILRA6, LILRB1, LILRB2, LILRB3, LILRB5, LIMA1, LINGO1, LIPN, LMAN2, LMAN2L, LOXL3, LPO, LRIG1, LRIG3, LRP10, LRP11, LRP12, LRP4, LRP8, LRPAP1, LRRC15, LRRC32, LRRC4B, LRRC4C, LRRTM2, LRRTM4, LSAMP, LTA, LTBP4, LTF, LUM, LY6G6D, LY75, LY9, LYPD3, LYPLAL1, LYVE1, LYZ, LZIC, MAGI2, MAN1A2, MAN1C1, MAN2B2, MANBA, MANEA, MANF, MANSC1, MANSC4, MAP1LC3A, MAP2K1, MAP2K3, MAP3K3, MAPK12, MAPK13, MAPK3, MAPK8, MAPK9, MAPKAPK2, MAPRE1, MAPRE2, MARK3, MASP1, MATN2, MATN3, MATN4, MAX, MBL2, MCEE, MCEMP1, MCF2L, MCL1, MDGA1, MDGA2, MDH1, MDK, MESD, MET, METAP1, METTL24, MFAP2, MFAP4, MFGE8, MFNG, MGAT1, MGAT2, MGAT4B, MGAT4C, MGP, MIA, MICA, MICB, MIF, MINPP1, MLN, MMAB, MMP1, MMP10, MMP12, MMP13, MMP16, MMP19, MMP2, MMP7, MMP8, MMP9, MPG, MPIG6B, MPO, MPPED2, MPST, MRC1, MRC2, MSMB, MSMP, MSR1, MST1, MTHFD1, MTHFD2, MTHFS, MTHFSD, MTRF1L, MUC16, MUSK, MVD, MX1, MXRA7, MXRA8, MYBPC1, MYOC, MYOM2, MYORG, MYZAP, MZB1, NAAA, NADK, NAGK, NAGLU, NAGPA, NANS, NAP1L4, NAPG, NAXE, NBL1, NCAM1, NCAM2, NCAN, NCF1, NCR1, NCR3, NDE1, NDRG3, NDST1, NECTIN2, NECTIN4, NEGR1, NEK7, NELL1, NEO1, NETO1, NEU1, NFASC, NFKB1, NHEJ1, NID1, NID2, NIT2, NLGN1, NLGN2, NMB, NME2, NME4, NMRAL1, NMRK1, NMT1, NMT2, NNMT, NOG, NOTCH1, NOTCH3, NOTUM, NPDC1, NPL, NPNT, NPPA, NPPB, NPTX1, NPTX2, NPTXR, NPW, NQO1, NQO2, NRBP1, NRCAM, NRP1, NRP2, NRXN3, NSF, NSFL1C, NT5C, NT5C2, NT5C3A, NT5C3B, NT5DC3, NT5E, NT5M, NTF3, NTM, NTN1, NTN4, NTNG1, NTRK2, NTRK3, NUCB1, NUDCD3, NUDT1, NUDT12, NUDT2, NUDT5, NUDT9, OAF, OBP2B, OGN, OLA1, OLFM1, OLFM2, OLFML3, OLR1, OMD, OMG, OPCML, OSMR, OVCA2, OXT, P4HB, PA2G4, PAICS, PAK4, PAM, PARK7, PARP1, PARVA, PATE4, PAWR, PCBD1, PCBD2, PCDH10, PCDH9, PCNP, PCOLCE, PCOLCE2, PCSK1, PCSK2, PCSK7, PCSK9, PCYOX1, PDCD1LG2, PDCD5, PDCD6, PDCD6IP, PDE4A, PDE5A, PDGFA, PDGFD, PDGFRA, PDGFRB, PDGFRL, PDHX, PDIA5, PDK1, PDLIM1, PDLIM4, PDXK, PEAR1, PEBP1, PECR, PELO, PENK, PEX14, PF4, PF4V1, PFKM, PGD, PGLS, PGLYRP1, PGLYRP2, PGLYRP3, PGM1, PGM2, PGP, PHPT1, PI3, PIANP, PIGR, PIK3CG, PILRA, PIP, PIP4K2A, PKDCC, PKLR, PKM, PKP2, PLA2G12B, PLA2G2A, PLA2G7, PLA2R1, PLAAT2, PLAT, PLAU, PLAUR, PLCG1, PLCG2, PLD3, PLEK, PLEKHA1, PLEKHA7, PLG, PLOD2, PLOD3, PLTP, PLXNA1, PLXNA4, PLXNB2, PLXNC1, PLXND1, PMEL, PMM1, PMM2, PMVK, PNKP, PNLIP, PNLIPRP1, PNLIPRP2, PNP, POFUT1, POFUT3, POGLUT1, POGLUT3, POLI, POLM, POMC, POMGNT2, POR, POSTN, PPA1, PPA2, PPCS, PPIC, PPID, PPIE, PPIH, PPIL1, PPP1R14A, PPP1R1A, PPP2R5A, PPT1, PRCP, PRDX1, PRDX6, PREP, PRG3, PRKCA, PRKCB, PRKCSH, PROC, PROK2, PROS1, PRPSAP1, PRPSAP2, PRSS1, PRSS2, PRSS22, PRSS27, PRSS3, PRSS57, PRSS8, PRTN3, PRXL2A, PSAP, PSAPL1, PSAT1, PSG3, PSG4, PSG5, PSG7, PSG9, PSMB1, PSMB4, PSMB9, PSMD9, PSME1, PSME2, PTEN, PTGDS, PTGES2, PTGFRN, PTGR1, PTGR3, PTHLH, PTK7, PTN, PTPN7, PTPN9, PTPRJ, PTPRS, PTPRU, PXDN, PYGL, PYY, PZP, QDPR, QPCT, QPCTL, QSOX2, RAB1A, RAB21, RAB22A, RAB26, RAB31, RAB6B, RAD23B, RAD51D, RALB, RAP1GDS1, RARRES1, RARRES2, RBM17, RBP1, RBP4, RBP5, RBP7, RCAN1, RCN1, RECQL, REG1A, REG1B, REG3A, REG3G, REG4, RELT, REN, RET, RETN, REXO2, RFESD, RFK, RGMA, RGMB, RGS18, RHOC, RIDA, RIGI, RIPK2, RMDN1, RNASE1, RNASE2, RNASE3, RNASE4, RNASE6, RNASET2, RNPEP, ROBO1, ROBO2, ROR1, ROR2, RPE, RPIA, RPN1, RPS10, RPS6KA1, RRAS2, RRM1, RRM2B, RSPO1, RSPO3, RSPO4, RTN4IP1, RTN4R, RTP4, S100A12, S100A14, S100A16, S100A2, S100A4, S100A6, S100A7, S100A9, SAA1, SAA2, SAA4, SAR1A, SARS2, SAT2, SBDS, SCARA5, SCARF1, SCARF2, SCG3, SCGB3A1, SCGN, SCIN, SCO2, SCT, SCUBE1, SCUBE3, SDCBP2, SDF2, SDF2L1, SDSL, SECTM1, SELE, SELENOM, SELENOW, SELL, SELP, SELPLG, SEMA3C, SEMA3E, SEMA3G, SEMA4A, SEMA4C, SEMA4D, SEMA5A, SEMA6A, SEMA6B, SEMA7A, SEPSECS, SEPTIN11, SERPINA1, SERPINA10, SERPINA11, SERPINA12, SERPINA3, SERPINA4, SERPINA5, SERPINA9, SERPINB1, SERPINB13, SERPINB4, SERPINB5, SERPINB8, SERPINC1, SERPIND1, SERPINE1, SERPINE2, SERPINF1, SERPINF2, SERPING1, SERPINH1, SERPINI2, SEZ6L, SF3B4, SFRP1, SFRP4, SFTA2, SFTPB, SFTPD, SGK3, SH3BGRL2, SH3BGRL3, SH3BP2, SH3GLB2, SHANK3, SHBG, SHH, SHMT1, SIAE, SIGLEC1, SIGLEC12, SIGLEC14, SIGLEC5, SIGLEC6, SIGLEC7, SIGLEC9, SIRPA, SIRPB1, SIRPG, SLAMF6, SLAMF7, SLIT2, SLITRK1, SLITRK3, SLITRK5, SLITRK6, SLMAP, SLPI, SMAD1, SMAP1, SMOC1, SMOC2, SMPD1, SMPDL3A, SNAP29, SNCA, SNPH, SNUPN, SNX1, SNX8, SOD3, SORCS1, SORD, SPARC, SPARCL1, SPART, SPATA20, SPDEF, SPHK1, SPHK2, SPINK1, SPINK2, SPINK4, SPINK5, SPINK6, SPINK7, SPINT1, SPINT2, SPINT3, SPOCK2, SPOCK3, SPON1, SPON2, SPP1, SRA1, SRGN, SRI, SRL, SST, ST13, ST3GAL1, ST3GAL6, ST6GALNAC6, ST8SIA6, STAMBP, STAMBPL1, STARD5, STAT3, STAT6, STC1, STIM1, STX7, STX8, SUB1, SULT1A3, SULT2A1, SUMO3, SVEP1, SWAP70, SYK, SYT11, TAC1, TAFA5, TAGLN, TAGLN2, TALDO1, TAPBP, TAPBPL, TAX1BP3, TBCB, TBCE, TCEA2, TCL1A, TCN1, TCN2, TEC, TEK, TEPSIN, TES, TESC, TF, TFF1, TFF2, TFF3, TFPI, TFPI2, TFRC, TG, TGFBI, TGFBR3, TGM2, TGM3, TGM4, THBS1, THBS2, THBS3, THBS4, THG1L, THSD1, THYN1, TIE1, TIGIT, TIMD4, TIMP2, TIMP3, TIMP4, TINAGL1, TIRAP, TLE5, TLL1, TLR1, TLR2, TLR3, TMEFF1, TMEM106A, TMEM106B, TMEM132A, TMEM132B, TMEM132C, TMEM132D, TMEM190, TMEM9, TNC, TNF, TNFAIP3, TNFAIP6, TNFAIP8, TNFRSF11B, TNFRSF17, TNFRSF19, TNFRSF1A, TNFRSF1B, TNFRSF21, TNFSF12, TNFSF13B, TNFSF14, TNFSF15, TNFSF8, TNR, TNXB, TOLLIP, TP53I3, TPI1, TPM4, TPP1, TPSAB1, TPSB2, TPST1, TPST2, TRDMT1, TREM1, TREM2, TREML1, TREML2, TRIL, TRIM3, TRIO, TSG101, TSSC4, TSTD1, TTL, TWSG1, TXNDC12, TXNDC15, TXNDC5, TXNL4B, TYRO3, UAP1, UBASH3B, UBD, UBE2C, UBE2F, UBE2N, UBLCP1, UBXN2B, UCMA, UGDH, UGT1A1, UGT1A6, ULK3, UNC5B, UNC5C, UNC5D, UPP1, UROD, UROS, USP15, USP8, UST, UXS1, VARS1, VASN, VAT1, VAV1, VEGFA, VEGFC, VIM, VIT, VNN2, VOPP1, VPS26A, VSIR, VTA1, VTN, VWA1, VWA2, VWC2, VWF, WARS1, WBP2, WFDC1, WFDC2, WFDC5, WFIKKN1, WFIKKN2, WIF1, WWOX, XCL2, XPNPEP1, XRCC4, XXYLT1, YEATS4, YWHAB, ZFAND1, ZG16B, ZYX

Column: tvst-14-5-8_s003.xlsx-Supplementary_table_2-Supplementary_table_2_Summary-data-based_mendelian_randomization_SMR_analysis_results_for_circulating_proteins_UK_Biobank_-AMD; tvst-14-5-8_s003.xlsx-Supplementary_table_6-Supplementary_table_6_Summary-data-based_mendelian_randomization_SMR_analysis_results_for_circulating_proteins_UK_Biobank_-dryAMD; tvst-14-5-8_s003.xlsx-Supplementary_table_8-Supplementary_table_8_Summary-data-based_mendelian_randomization_SMR_analysis_results_for_circulating_proteins_UK_Biobank_-wetAMD
Genes (1999): A1BG, AAMDC, AARSD1, ABHD14B, ABL1, ABO, ACAA1, ACADM, ACADSB, ACAN, ACE, ACHE, ACOT13, ACOX1, ACP1, ACP5, ACP6, ACRBP, ACRV1, ACTA2, ACVRL1, ACY1, ACY3, ACYP1, ADA, ADA2, ADAM12, ADAM15, ADAM22, ADAM23, ADAM8, ADAM9, ADAMTS1, ADAMTS13, ADAMTS15, ADAMTS16, ADAMTS4, ADAMTS8, ADAMTSL2, ADAMTSL4, ADAMTSL5, ADD1, ADGRB3, ADGRD1, ADGRE1, ADGRE2, ADGRE5, ADGRG1, ADH1B, ADH4, ADIPOQ, ADM, AFAP1, AFM, AFP, AGER, AGR2, AGRN, AGRP, AGT, AGXT, AHCY, AHNAK, AHNAK2, AHSG, AHSP, AIF1, AIF1L, AKAP12, AKR1B1, AKR1C4, AKR7L, AKT3, ALCAM, ALDH1A1, ALDH3A1, ALDH5A1, ALPP, AMBN, AMBP, AMFR, AMIGO1, AMIGO2, AMN, AMOTL2, AMPD3, AMY1A, AMY1B, AMY1C, AMY2A, AMY2B, ANG, ANGPT1, ANGPT2, ANGPTL1, ANGPTL2, ANGPTL3, ANGPTL4, ANGPTL7, ANKMY2, ANKRD54, ANPEP, ANXA10, ANXA11, ANXA2, ANXA3, ANXA4, ANXA5, AOC1, AOC3, AP1G2, AP3B1, APBB1IP, APCS, APEX1, APOA1, APOA2, APOA4, APOBR, APOC1, APOD, APOE, APOF, APOH, APOL1, APOM, APP, APPL2, APRT, ARB2A, AREG, ARFIP1, ARG1, ARG2, ARHGAP25, ARHGAP45, ARHGEF10, ARHGEF5, ARL2BP, ARSA, ARSB, ART3, ART5, ASAH1, ASAH2, ASGR1, ASGR2, ASPN, ASPSCR1, ASRGL1, ATOX1, ATP5IF1, ATP6V1G2, ATRAID, ATRN, ATXN10, ATXN2L, ATXN3, AXIN1, AXL, AZU1, B3GNT7, B4GALT1, B4GAT1, BACC1, BACH1, BAG3, BAIAP2, BAMBI, BANK1, BCAM, BCAN, BCAT1, BCHE, BCL2, BCL2L15, BCR, BDNF, BGLAP, BID, BIN2, BLMH, BLNK, BLVRB, BMP10, BMP6, BMPER, BNIP3L, BOC, BOLA1, BOLA2, BOLA2B, BPIFA2, BPIFB1, BPIFB2, BRSK2, BSG, BST1, BST2, BTC, BTD, BTN1A1, BTN2A1, BTN3A2, C19orf12, C1QA, C1QL2, C1QTNF1, C1QTNF5, C1QTNF6, C1QTNF9, C1R, C1RL, C1S, C1orf116, C1orf56, C2, C2CD2L, C2orf69, C3, C4BPB, C5, C6orf58, C7, C8B, C9, CA1, CA11, CA12, CA13, CA14, CA2, CA3, CA4, CA5A, CA6, CA9, CACNB3, CACYBP, CALB1, CALB2, CALCA, CALCB, CALCOCO1, CALCOCO2, CAMKK1, CANT1, CAPG, CAPN3, CAPS, CARHSP1, CASP1, CASP10, CASP3, CASP7, CASP8, CASP9, CAT, CBLIF, CBLN4, CBS, CC2D1A, CCDC134, CCDC50, CCDC80, CCER2, CCL11, CCL13, CCL14, CCL15, CCL16, CCL17, CCL18, CCL19, CCL2, CCL20, CCL21, CCL22, CCL23, CCL24, CCL25, CCL26, CCL27, CCL28, CCL3, CCL4, CCL5, CCL7, CCL8, CCN1, CCN2, CCN3, CCN4, CCN5, CCS, CD101, CD109, CD14, CD160, CD164, CD164L2, CD177, CD1C, CD200, CD200R1, CD207, CD209, CD22, CD226, CD244, CD248, CD27, CD274, CD276, CD28, CD2AP, CD300A, CD300C, CD300E, CD300LF, CD300LG, CD302, CD33, CD34, CD36, CD38, CD4, CD40, CD46, CD48, CD5, CD55, CD58, CD59, CD5L, CD6, CD63, CD7, CD70, CD72, CD74, CD79B, CD80, CD83, CD84, CD86, CD8A, CDA, CDC27, CDCP1, CDH1, CDH15, CDH17, CDH2, CDH23, CDH3, CDH5, CDH6, CDHR1, CDHR2, CDHR5, CDKN1A, CDNF, CDON, CDSN, CEACAM1, CEACAM16, CEACAM19, CEACAM20, CEACAM21, CEACAM5, CEACAM6, CEACAM8, CEBPB, CELA2A, CELA3A, CELSR2, CEMIP2, CENPF, CEP112, CEP152, CEP170, CEP20, CEP43, CEP85, CERT1, CES1, CES2, CES3, CETN3, CFB, CFD, CFH, CFHR2, CFHR4, CFHR5, CFI, CGA, CGB3, CGB5, CGB8, CGREF1, CHAC2, CHAD, CHCHD10, CHCHD6, CHGA, CHGB, CHI3L1, CHIT1, CHL1, CHLSN, CHMP1A, CHMP6, CHRDL2, CIAPIN1, CILP, CIT, CKAP4, CKMT1A, CKMT1B, CLC, CLEC10A, CLEC11A, CLEC12A, CLEC14A, CLEC1A, CLEC1B, CLEC3B, CLEC4G, CLEC4M, CLEC5A, CLEC7A, CLGN, CLIC5, CLIP2, CLMP, CLPS, CLSTN2, CLSTN3, CLU, CLUL1, CMC1, CNDP1, CNP, CNPY4, CNTN1, CNTN2, CNTN3, CNTN4, CNTN5, CNTNAP2, CNTNAP4, COCH, COL15A1, COL18A1, COL1A1, COL24A1, COL28A1, COL2A1, COL3A1, COL4A1, COL5A1, COL6A3, COL9A1, COLEC12, COMMD1, COMP, COMT, COQ7, CPA1, CPA2, CPA4, CPB1, CPB2, CPE, CPM, CPOX, CPPED1, CPQ, CPTP, CPVL, CPXM1, CPXM2, CR1, CR2, CRACR2A, CRADD, CREG1, CRELD1, CRELD2, CRH, CRHBP, CRIM1, CRIP2, CRIPTO, CRISP2, CRISP3, CRNN, CRTAC1, CRTAM, CRYBB1, CRYGD, CRYM, CRYZL1, CSF1, CSF1R, CSF2, CSF2RB, CSF3, CSF3R, CSPG4, CST1, CST3, CST5, CST6, CST7, CSTB, CTBS, CTF1, CTHRC1, CTRB1, CTRC, CTRL, CTSB, CTSC, CTSD, CTSE, CTSF, CTSH, CTSL, CTSO, CTSS, CTSV, CTSZ, CWC15, CX3CL1, CXADR, CXCL1, CXCL10, CXCL11, CXCL12, CXCL13, CXCL14, CXCL16, CXCL17, CXCL5, CXCL6, CXCL8, CXCL9, CYB5R2, CYTL1, DAG1, DAPK2, DAPP1, DARS1, DBH, DBI, DBN1, DBNL, DCBLD2, DCC, DCN, DCTD, DCTPP1, DCXR, DDAH1, DDC, DDHD2, DDI2, DDR1, DDT, DECR1, DEFA1, DEFA1B, DEFB104A, DEFB104B, DEFB4A, DEFB4B, DGCR6, DHRS4L2, DKK1, DKK3, DKK4, DKKL1, DLK1, DLL1, DMP1, DNAJA4, DNAJB1, DNAJB14, DNAJB6, DNAJC21, DNAJC6, DNER, DNM1, DNMBP, DNPEP, DNPH1, DOC2B, DOK2, DPEP1, DPEP2, DPP10, DPP4, DPP6, DPP7, DPT, DPY30, DRAXIN, DRC8, DSC2, DSCAM, DSG2, DSG3, DSG4, DTD1, DTNB, DTX3, DTYMK, DUSP29, DXO, DYNLT1, EBAG9, EBI3, ECE1, ECHDC3, ECHS1, ECI2, ECM1, EDAR, EDDM3B, EDF1, EDIL3, EDN1, EFCAB14, EFEMP1, EFHD1, EFNA1, EFNA4, EGF, EGFL7, EGFLAM, EGFR, EGLN1, EHBP1, EHD3, EIF2AK2, EIF2AK3, EIF4B, EIF4G3, EIF5, ELN, ELOA, ENAH, ENDOU, ENG, ENO1, ENO2, ENO3, ENPEP, ENPP2, ENPP5, ENPP6, ENPP7, ENSA, ENTPD2, ENTPD5, ENTPD6, ENTR1, EPGN, EPHA1, EPHA2, EPHA4, EPHB4, EPHB6, EPHX2, EPO, EPPK1, EPS8L2, ERBB2, ERBB3, ERBB4, ERC2, EREG, ERI1, ERMAP, ERN1, ERP44, ESAM, ESM1, ESYT2, EVI5, EXTL1, EZR, F10, F11, F11R, F12, F13B, F2, F2R, F3, F7, FABP1, FABP2, FABP3, FABP4, FABP5, FABP6, FABP9, FADD, FAM13A, FAM171B, FAM20A, FAM3B, FAM3C, FAM3D, FAP, FARSA, FAS, FASLG, FBLN2, FBN2, FBP1, FCAMR, FCAR, FCER1A, FCER2, FCGR2A, FCGR2B, FCGR3B, FCN1, FCN2, FCRL1, FCRL2, FCRL3, FCRL5, FCRL6, FCRLB, FDX1, FES, FETUB, FGA, FGF2, FGF21, FGF23, FGF5, FGFBP1, FGFBP2, FGFBP3, FGFR2, FGFR4, FGL1, FGR, FHIT, FIS1, FKBP1B, FKBP4, FKBP5, FKBP7, FKBPL, FLRT2, FLT3, FLT3LG, FLT4, FN1, FNDC1, FNTA, FOLH1, FOLR1, FOLR2, FOLR3, FOXJ3, FOXO1, FRZB, FSHB, FST, FSTL1, FSTL3, FTCD, FUCA1, FUOM, FURIN, FUT3, FUT5, FUT8, FXN, FXYD5, GAL, GALNT10, GALNT2, GALNT3, GALNT5, GALNT7, GART, GAS2, GAS6, GASK1A, GATD3, GBP1, GBP2, GBP4, GC, GCHFR, GCLM, GCNT1, GDF15, GDNF, GFAP, GFER, GFRA1, GFRA2, GFRA3, GFRAL, GGACT, GGCT, GGH, GGT1, GGT5, GHR, GHRL, GIMAP7, GIMAP8, GIP, GIPC2, GIPC3, GIT1, GLB1, GLO1, GLRX, GLRX5, GLT8D2, GM2A, GMFG, GMPR, GMPR2, GNAS, GNLY, GNPDA1, GNPDA2, GOLGA3, GOLM2, GORASP2, GOT1, GP1BA, GP1BB, GP2, GP5, GP6, GPA33, GPC1, GPC5, GPD1, GPHA2, GPIHBP1, GPNMB, GPR158, GPR15LG, GPR37, GPRC5C, GRAP2, GRHPR, GRIK2, GRK5, GRN, GRP, GRPEL1, GSN, GSR, GSTA1, GSTA3, GSTM4, GSTP1, GSTT2B, GUCA2A, GUSB, GZMA, GZMB, GZMH, HADH, HAGH, HAVCR1, HAVCR2, HBEGF, HBQ1, HBZ, HCLS1, HDDC2, HDGF, HDGFL2, HEBP1, HEG1, HEXIM1, HGF, HGFAC, HIP1, HIP1R, HLA-A, HLA-DRA, HLA-E, HMBS, HMCN2, HMOX1, HMOX2, HNMT, HPCAL1, HPGDS, HPSE, HRC, HRG, HS1BP3, HS3ST3B1, HS6ST1, HSBP1, HSD17B14, HSDL2, HSPA1A, HSPA2, HSPB1, HSPB6, HSPG2, HYAL1, HYOU1, ICAM1, ICAM2, ICAM3, ICAM4, ICAM5, ICOSLG, IDI2, IDO1, IDUA, IFI30, IFIT3, IFNAR1, IFNG, IFNGR1, IFNGR2, IFNL1, IFNLR1, IGDCC4, IGF1R, IGF2R, IGFBP1, IGFBP2, IGFBP3, IGFBP4, IGFBP6, IGFBP7, IGFBPL1, IGHMBP2, IGSF21, IGSF3, IGSF8, IGSF9, IL10, IL10RA, IL10RB, IL12B, IL12RB1, IL15RA, IL16, IL17C, IL17D, IL17F, IL17RA, IL17RB, IL18, IL18BP, IL18R1, IL19, IL1R1, IL1R2, IL1RAP, IL1RN, IL20RB, IL22, IL22RA1, IL27, IL2RA, IL31RA, IL32, IL33R, IL34, IL36A, IL36G, IL36R, IL4R, IL5RA, IL6R, IL6ST, IL7, IL7R, IMMT, IMPA1, ING1, INHBB, INHBC, INPP1, INPP5D, INSL4, INSL5, INSR, IPCEF1, IQGAP2, IRAK4, ISLR2, ISM1, IST1, ITGA11, ITGA2, ITGA5, ITGA6, ITGAL, ITGAM, ITGAV, ITGB2, ITGB5, ITGB6, ITGB7, ITGBL1, ITIH1, ITIH3, ITIH4, ITIH5, ITPA, ITPR1, JAM2, JAM3, JPT2, KAZALD1, KDR, KEL, KHK, KIAA0319, KIF1C, KIFBP, KIR2DL2, KIR2DL3, KIR2DS4, KIR3DL1, KIR3DL2, KIRREL2, KIT, KITLG, KLB, KLK1, KLK10, KLK11, KLK12, KLK13, KLK14, KLK15, KLK3, KLK4, KLK6, KLK7, KLK8, KLKB1, KLRB1, KLRD1, KLRF1, KLRK1, KRT18, KRT19, KRT5, KYAT1, KYNU, LACRT, LACTB2, LAG3, LAIR1, LAIR2, LAMA4, LAMB1, LAMP1, LAMP3, LAP3, LAT, LATS1, LAYN, LBP, LCAT, LCN15, LCN2, LCP1, LDLR, LDLRAP1, LECT2, LEFTY2, LEPR, LGALS1, LGALS3, LGALS3BP, LGALS4, LGALS7, LGALS7B, LGALS8, LGALS9, LGMN, LHB, LHPP, LIF, LIFR, LILRA2, LILRA3, LILRA5, LILRA6, LILRB1, LILRB2, LILRB4, LILRB5, LIPF, LMNB1, LMNB2, LMOD1, LONP1, LPA, LPCAT2, LPL, LPO, LRCH4, LRG1, LRIG1, LRIG3, LRP11, LRPAP1, LRRC25, LRRC37A2, LRRC38, LRRFIP1, LRRN1, LRTM2, LSP1, LTA, LTA4H, LTB, LTBP2, LTBP3, LTBR, LUZP2, LXN, LY6D, LY75, LY9, LY96, LYAR, LYPD3, LYPD8, LYSMD3, LYVE1, LYZL2, LZTFL1, MAD1L1, MAMDC2, MAMDC4, MAN1A2, MAN2B2, MANF, MANSC4, MAP2, MAP2K1, MAP4K5, MAPK13, MAPK9, MAPKAPK2, MARCO, MASP1, MATN2, MATN3, MAVS, MAX, MB, MBL2, MCAM, MCEE, MCEMP1, MCFD2, MDGA1, MDH1, MDK, MECR, MEGF10, MEGF11, MEGF9, MELTF, MEP1A, MEP1B, MEPE, MERTK, MESD, MET, METAP1D, MFAP4, MFGE8, MGLL, MGMT, MIA, MICA, MICALL2, MICB, MIF, MILR1, MINDY1, MINK1, MITD1, MLN, MME, MMP1, MMP10, MMP12, MMP13, MMP3, MMP7, MMP8, MMP9, MMUT, MNDA, MOCS2, MOG, MPHOSPH8, MPI, MPO, MRC1, MRI1, MSLN, MSMB, MSR1, MSRA, MST1, MSTN, MTHFD2, MTHFSD, MTIF3, MTR, MTSS1, MTUS1, MUC13, MUC16, MUC2, MVK, MXRA8, MYBPC2, MYDGF, MYO9B, MYOC, MYOM2, MYOM3, MZB1, NAA80, NAAA, NADK, NAGA, NAGK, NAGPA, NAMPT, NAP1L4, NAPRT, NBL1, NCAM1, NCAM2, NCAN, NCF2, NCR1, NCR3LG1, NCS1, NECTIN1, NECTIN2, NECTIN4, NELL1, NELL2, NEO1, NEXN, NFASC, NFATC1, NFE2, NFKB1, NFKBIE, NFU1, NHERF1, NHERF2, NHLRC3, NID1, NID2, NINJ1, NIT1, NIT2, NME3, NMI, NMNAT1, NOMO1, NOS1, NOS2, NOS3, NOTCH1, NOTCH2, NOTCH3, NPC2, NPDC1, NPHS1, NPL, NPPB, NPPC, NPTX1, NPTX2, NPTXR, NPY, NRCAM, NRP1, NRP2, NRTN, NSFL1C, NT5C, NT5C3A, NT5E, NTF3, NTRK2, NTRK3, NUB1, NUCB2, NUDT16, NUDT2, NUDT5, NUMB, NXPH3, OBP2B, OCLN, ODAM, OGA, OGFR, OGN, OLFM4, OLR1, OMD, OMG, OMP, OPLAH, OPTC, ORM1, OSCAR, OSM, OSMR, OSTN, OTOA, OXCT1, OXT, P4HB, PACS2, PADI2, PADI4, PAEP, PAFAH2, PAG1, PALM, PALM2AKAP2, PAM, PAMR1, PAPPA, PARD3, PARK7, PARP1, PAXX, PBLD, PBXIP1, PCBD1, PCBP2, PCDH1, PCDH12, PCDH17, PCDH7, PCDH9, PCDHB15, PCOLCE, PCSK7, PCSK9, PDCD1, PDCD1LG2, PDCD5, PDCD6, PDE5A, PDGFA, PDGFC, PDGFRA, PDGFRB, PDIA3, PDIA4, PDIA5, PDLIM7, PDZD2, PDZK1, PEAR1, PEBP1, PECAM1, PECR, PENK, PEPD, PER3, PF4, PFKFB2, PGA4, PGD, PGF, PGLYRP1, PGLYRP2, PGLYRP4, PHACTR2, PHLDB1, PHYKPL, PI16, PI3, PIBF1, PIGR, PIK3AP1, PIK3IP1, PILRA, PILRB, PINLYP, PKD1, PKD2, PKLR, PKN3, PLA2G10, PLA2G15, PLA2G1B, PLA2G2A, PLA2G4A, PLA2G7, PLAT, PLAU, PLAUR, PLB1, PLCB2, PLEKHO1, PLG, PLIN3, PLPBP, PLSCR3, PLTP, PLXDC1, PLXDC2, PLXNA4, PLXNB2, PM20D1, PMM2, PMS1, PMVK, PNLIPRP1, PNLIPRP2, PNMA1, PODXL, PODXL2, POMC, PON1, PON2, PON3, POSTN, PPBP, PPCDC, PPIE, PPL, PPM1F, PPME1, PPP1R14A, PPP1R14D, PPP2R5A, PRAP1, PRCP, PRDX1, PRDX2, PRDX3, PRDX5, PRDX6, PRELP, PRG2, PRG3, PRKAB1, PRKAR2A, PRKD2, PRKG1, PRND, PROC, PROCR, PROK1, PROS1, PRR4, PRRT3, PRSS2, PRSS22, PRSS27, PRSS53, PRSS8, PRTFDC1, PRTG, PRTN3, PSAP, PSAPL1, PSCA, PSG1, PSMD9, PSME1, PSME2, PSMG4, PSRC1, PSTPIP2, PTGDS, PTGES2, PTGR1, PTH1R, PTK7, PTN, PTPRB, PTPRC, PTPRF, PTPRH, PTPRK, PTPRM, PTPRN2, PTPRR, PTPRS, PTPRZ1, PTS, PTX3, PVALB, PVR, PXDNL, PXN, PYDC1, PYY, PZP, QDPR, QPCT, QSOX1, RAB11FIP3, RAB2B, RAB44, RAB6A, RABEP1, RABEPK, RABGAP1L, RAD23B, RALB, RALY, RANBP1, RAPGEF2, RARRES1, RARRES2, RASSF2, RBKS, RBM17, RBP1, RBP2, RBP5, RBP7, RBPMS2, RECK, REEP4, REG1A, REG1B, REG3A, REG3G, REG4, RELT, REN, RET, RETN, RGMA, RGMB, RHOC, RIDA, RIGI, RILP, RILPL2, RLN2, RNASE1, RNASE10, RNASE3, RNASE4, RNASE6, RNASEH2A, RNASET2, RNF149, RNF43, ROBO1, ROBO2, ROBO4, ROR1, RPA2, RPE, RPL14, RRM2, RRM2B, RSPO1, RSPO3, RTBDN, RTN4IP1, RTN4R, RWDD1, S100A11, S100A12, S100A13, S100A14, S100A16, S100A3, S100A4, S100P, SAA4, SAMD9L, SAT2, SAXO6, SBSN, SCAMP3, SCARA5, SCARB2, SCARF1, SCARF2, SCG2, SCG3, SCGB1A1, SCGB3A1, SCGB3A2, SCGN, SCLY, SCN4B, SCP2, SCPEP1, SCRG1, SCRN1, SCT, SDC1, SDC4, SDCCAG8, SDHB, SDK2, SEC31A, SEL1L, SELE, SELENOP, SELL, SELP, SELPLG, SEMA3F, SEMA4D, SEMA6C, SEMA7A, SEPTIN8, SEPTIN9, SERPINA1, SERPINA11, SERPINA12, SERPINA3, SERPINA4, SERPINA5, SERPINA6, SERPINA9, SERPINB1, SERPINB5, SERPINB6, SERPINB8, SERPINB9, SERPINC1, SERPIND1, SERPINE1, SERPINE2, SERPINF1, SERPINF2, SERPING1, SERPINH1, SERPINI1, SERPINI2, SESTD1, SETMAR, SEZ6, SEZ6L, SEZ6L2, SF3B4, SFRP1, SFRP4, SFTPA1, SFTPA2, SFTPD, SGSH, SH2B3, SH3BP1, SH3GLB2, SHBG, SHH, SHISA5, SHMT1, SHPK, SIAE, SIGLEC1, SIGLEC10, SIGLEC5, SIGLEC6, SIGLEC7, SIGLEC8, SIGLEC9, SIL1, SIRPA, SIRPB1, SIRT2, SKAP1, SLA2, SLAMF1, SLAMF6, SLAMF7, SLAMF8, SLC16A1, SLC27A4, SLC39A14, SLC39A5, SLC4A1, SLIT2, SLITRK1, SLITRK6, SLMAP, SLURP1, SMAD3, SMARCA2, SMOC1, SMOC2, SMPD1, SMPD3, SMPDL3A, SNAP25, SNAP29, SNCA, SNCG, SNED1, SNX15, SNX18, SNX2, SNX9, SOD1, SOD2, SOD3, SORBS1, SORCS2, SORD, SORT1, SOST, SPAG1, SPARC, SPARCL1, SPESP1, SPINK1, SPINK2, SPINK4, SPINK5, SPINK6, SPINK8, SPINT1, SPINT2, SPINT3, SPOCK1, SPON1, SPON2, SPP1, SPRED2, SPRR3, SPRY2, SPTLC1, SRP14, SRPK2, SSC4D, SSC5D, ST13, ST3GAL1, ST6GAL1, STAB2, STAMBP, STAT2, STC1, STC2, STK4, STX16, STX4, STX7, STX8, STXBP1, SUGP1, SULT1A1, SULT2A1, SUMF1, SUMF2, SUOX, SUSD1, SUSD2, SUSD4, SUSD5, SV2A, SWAP70, TAB2, TACC3, TACSTD2, TAFA5, TALDO1, TANK, TARBP2, TBC1D17, TBC1D23, TBCA, TBCB, TBCC, TCL1A, TCN1, TCN2, TCTN3, TDP1, TDRKH, TEF, TEK, TEX101, TF, TFF1, TFF2, TFF3, TFPI, TFPI2, TFRC, TG, TGFA, TGFB1, TGFB2, TGFBI, TGFBR1, TGFBR2, TGFBR3, TGM2, TGOLN2, THBD, THBS2, THBS4, THOP1, THPO, THSD1, THTPA, THY1, TIE1, TIGAR, TIGIT, TIMD4, TIMM10, TIMP2, TIMP3, TIMP4, TINAGL1, TIPE2, TJAP1, TK1, TLR1, TLR3, TLR4, TMED8, TMEM106A, TMEM132A, TMEM25, TMPRSS11D, TMPRSS15, TMPRSS5, TMSB10, TNC, TNF, TNFAIP2, TNFAIP8, TNFRSF10A, TNFRSF10B, TNFRSF10C, TNFRSF11A, TNFRSF11B, TNFRSF12A, TNFRSF13B, TNFRSF13C, TNFRSF14, TNFRSF17, TNFRSF19, TNFRSF1A, TNFRSF1B, TNFRSF21, TNFRSF4, TNFRSF6B, TNFRSF8, TNFRSF9, TNFSF10, TNFSF11, TNFSF12, TNFSF13, TNFSF13B, TNFSF14, TNFSF8, TNN, TNR, TNXB, TOP2B, TOR1AIP1, TP53, TP53I3, TPK1, TPMT, TPP1, TPPP3, TPR, TPSAB1, TPSD1, TRAF2, TRDMT1, TREH, TREM2, TREML2, TRIM21, TRIM25, TRIM40, TRIM5, TRIM58, TSC22D1, TSPAN1, TSPAN15, TSPAN8, TSPYL1, TST, TTF2, TTR, TWF2, TXN, TXNDC15, TXNDC5, TXNDC9, TXNRD1, TYMP, TYRO3, TYRP1, UBAC1, UBE2L6, ULBP2, UMOD, UNC5D, UNG, UPB1, UROD, UROS, USP28, USP8, UXS1, VAMP5, VAMP8, VASH1, VASN, VAT1, VAV3, VCAM1, VCAN, VCPKMT, VEGFA, VEGFB, VEGFC, VGF, VIT, VMO1, VNN1, VNN2, VPS4B, VSIG10, VSIG10L, VSIG2, VSIR, VSNL1, VSTM1, VSTM2L, VTCN1, VTI1A, VWA1, VWC2, VWC2L, VWF, WARS1, WASF1, WASF3, WASHC3, WFDC1, WFDC12, WFDC2, WFIKKN1, WFIKKN2, WIF1, WNT9A, WWP2, XCL1, XRCC4, YAP1, YES1, YJU2, YOD1, ZBP1, ZBTB16, ZBTB17, ZFYVE19, ZP3, ZPR1
